Paper: PMC7408270
Gene lists read by software from the paper's tables and supplementary files (Rummagene). Names were converted to human gene symbols, whatever the organism studied; row order is not kept.

Column: cells-09-01684.nxml--Gene
Caption: to ensure complete product extension. All primer sequences and annealing temperatures are described in **Table 1**  Mouse gene-specific primers for RT-PCRTRPC1TRPC4TRPM7TRPV2TRPV418S mRNA (Mrps6)
Genes (5): TRPC4 TRPM7 TRPV2 TRPC1 TRPV4
